Paper: PMC10011429 (part 1 of 2)
Gene lists read by software from the paper's tables and supplementary files (Rummagene). Names were converted to human gene symbols, whatever the organism studied; row order is not kept.

Column: mmc2.xlsx-Sheet1-Geneid
Caption: Multimedia component 2
Genes (2260): AADAC AANAT ABCA2 ABCB6 ABCC1 ABCC12 ABCC2 ABCC3 ABCG2 ABCG8 ABHD11 ABHD2 ABHD4 ABI3BP ABL1 ABL2 ABLIM2 ABLIM3 ABTB2 ACD ACER1 ACKR3 ACP7 ACSL4 ACSM3 ACTB ACTC1 ACTN1 ACYP2 ADAM12 ADAM15 ADAM17 ADAM19 ADAM23 ADAM9 ADAMTS1 ADAMTS12 ADAMTS15 ADAMTS16 ADAMTS5 ADAMTS8 ADAMTSL1 ADAMTSL4 ADAMTSL5 ADAT2 ADCY10 ADCY7 ADD2 ADGRA1 ADGRE2 ADGRG1 ADGRG6 ADGRG7 ADH1B ADH1C ADH4 ADH6 ADM ADM2 ADORA2B ADPGK ADRA1B ADRA1D ADRM1 ADTRP AFAP1L1 AFG2A AFG3L2 AFP AGBL5 AGER AGPAT1 AGTR1 AGTRAP AHCYL1 AHR AIF1L AIP AJAP1 AK5 AKIP1 AKNAD1 AKR1B1 AKR1B10 AKR1C1 AKR1C2 AKR1C3 AKR1C4 AKR1C8 AKR1E2 AKT3 ALDH1A1 ALDH1A2 ALDH1B1 ALDH3A1 ALDOA ALG12 ALG14 ALPK2 AMBP AMIGO2 AMOTL1 AMOTL2 ANGPT1 ANGPTL1 ANGPTL4 ANKRD1 ANKRD13D ANKRD28 ANKRD29 ANKRD50 ANKRD55 ANKRD60 ANKS4B ANO10 ANO4 ANP32E ANXA1 ANXA2 ANXA7 ANXA8 AOAH AP1B1 AP1G1 AP1S1 APCDD1L APOLD1 APOM APPBP2 AQP10 AQP3 AQP7 AREG ARF4 ARFRP1 ARHGAP12 ARHGAP18 ARHGAP20 ARHGAP21 ARHGAP24 ARHGAP26 ARHGAP28 ARHGAP35 ARHGAP4 ARHGEF28 ARHGEF37 ARID5B ARL15 ARL4A ARL4D ARL6IP1 ARMC3 ARMC7 ARMCX5-GPRASP2 ARRDC3 ARSB ARSG ARSI ARSJ ASAH2B ASAP1 ASAP2 ASB2 ASB4 ASCC2 ASF1A ASIC5 ASPH ASPSCR1 ATF3 ATF4 ATG4A ATG7 ATP13A3 ATP2A3 ATP2B1 ATP2B4 ATP2C2 ATP4B ATP5F1D ATP5MC1 ATP5PD ATP6V0A1 ATP6V1A ATP6V1B1 ATP6V1G1 ATP8B4 ATP9A ATXN1 AUH AZIN2 B3GNT5 B3GNT9 B9D1 BACH1 BACH2 BAG2 BAG6 BAIAP2 BAK1 BANF2 BAZ2B BBS1 BCAM BCAP31 BCAR1 BCAR3 BCAS1 BCAS3 BCL2L1 BCL3 BCL7B BDH2 BDKRB1 BDKRB2 BDP1 BEND6 BEST1 BFSP1 BGLAP BHLHE40 BHLHE41 BHMT2 BICC1 BLACAT1 BLK BLOC1S2 BLOC1S3 BLOC1S6 BLVRB BMP4 BMP5 BMP6 BMPR1B BNC2 BNIP3L BOK BPGM BPIFA2 BPIFB4 BRD1 BRD10 BRD2 BRDT BRF2 BRK1 BRMS1 BRPF3 BRSK2 BTBD10 BTBD16 BTBD19 BTD BZW2 C10orf90 C11orf68 C12orf56 C14orf93 C19orf25 C19orf81 C1QB C1QTNF2 C1orf198 C1orf210 C1orf35 C2 C20orf204 C2CD2 C2orf66 C6orf141 C6orf62 C8orf58 C9 C9orf50 CA4 CABCOCO1 CACNA1G CACNA2D1 CACNG1 CACNG2 CACNG4 CACNG6 CACNG8 CALD1 CAMK1 CAMK2A CAMK2D CAMKK1 CAMTA1 CANX CAPZA2 CARD10 CARD8 CARD9 CASKIN2 CASP4 CASQ2 CASS4 CAST CASTOR1 CATSPER1 CATSPERE CAV1 CAV2 CAVIN1 CAVIN2 CBR1 CBX6 CC2D2A CCDC110 CCDC121 CCDC158 CCDC18 CCDC192 CCDC25 CCDC57 CCDC80 CCDC88A CCDC88B CCL17 CCL22 CCNA1 CCND1 CCNL1 CCNQ CCNY CCPG1 CCR7 CD109 CD151 CD274 CD320 CD34 CD36 CD44 CD53 CD93 CDC14B CDC42BPA CDC42EP3 CDC42EP4 CDCP1 CDH15 CDH2 CDH4 CDH6 CDH8 CDK14 CDK17 CDK2AP1 CDK2AP2 CDK5RAP1 CDKL1 CDKL2 CDKN1A CDKN2A CDKN2B CDR2 CDV3 CDX1 CEACAM20 CEBPB CELF3 CEMIP2 CEND1 CENPV CEP112 CERS6 CES1 CES2 CFAP107 CFAP144 CFAP54 CFAP57 CFAP92 CFAP99 CFD CHCHD5 CHD1L CHGA CHID1 CHN2 CHPF2 CHST3 CHST8 CHSY1 CIRBP CISD2 CIZ1 CLCF1 CLCN3 CLDN1 CLDN10 CLDN11 CLDN16 CLEC19A CLEC2L CLEC7A CLIC4 CLIP4 CLK1 CLK3 CLMP CLN8 CLNS1A CLU CMAS CMBL CMTM3 CMTM8 CNN2 CNN3 CNR1 CNTFR CNTLN CNTN2 CNTNAP1 CNTRL COBLL1 COL14A1 COL15A1 COL18A1 COL19A1 COL1A1 COL1A2 COL3A1 COL5A2 COL6A3 COLEC10 COLEC12 COPS7A COQ2 COQ8A COQ8B CORO1B CORO1C COTL1 COX20 CPA3 CPLX2 CPVL CPXM2 CRAT CREB3L2 CREBZF CRELD2 CRHR1 CRIPT CRTAM CRYAB CRYBB3 CRYL1 CSF1 CSF1R CSNK1D CSNK1G1 CSRP1 CSRP3 CSTB CTPS1 CTSC CTSD CTSL CTTNBP2NL CUBN CUEDC1 CXCL1 CXCL12 CXCL14 CXCL2 CXCL3 CXCL6 CXCL8 CYB561 CYC1 CYP1B1 CYP24A1 CYP26C1 CYP27C1 CYP2A13 CYP2A6 CYP2A7 CYP2B6 CYP2S1 CYP4F11 CYP4F3 CYS1 CYTL1 DAB2 DACT2 DAD1 DAPK2 DAPK3 DBF4B DBNDD2 DCAF6 DCBLD2 DCC DCDC1 DCLK2 DDR1 DDX10 DDX47 DDX60L DENND3 DENND4A DENND5A DENND6B DENR DEPP1 DERA DGAT2 DGCR6L DGKG DGKI DHRS4L2 DHX8 DIRAS1 DKK3 DLC1 DLG2 DLGAP1 DLK1 DLX4 DMRT1 DMRT3 DNAI1 DNAJA2 DNAJA3 DNAJB4 DNASE2B DNLZ DNMBP DNTTIP1 DNTTIP2 DOCK4 DOK1 DOLPP1 DPEP3 DPP3 DPP9 DPT DPYSL5 DRAP1 DRC3 DRC5 DRD3 DRD4 DSEL DST DSTN DTNA DUS1L DUSP1 DUSP10 DUSP14 DUSP22 DUSP29 DUSP3 DUSP4 DUSP5 DUSP6 DYDC2 DYNC1LI1 DYNC2H1 DYNLT4 DYTN DZIP1 E2F4 E2F6 EBF2 EBI3 ECE2 EDN2 EDNRB EEIG1 EEPD1 EFCAB11 EFCC1 EFEMP1 EFEMP2 EFHC1 EFHD2 EFNA5 EGFLAM EGFR EGLN3 EGR3 EHF EIF1AD EIF2B2 EIF4G1 EIF5 EIF5A2 EIF6 ELAPOR1 ELF3 ELF5 ELK3 ELMO1 ELMO3 ELOA ELOVL1 ELOVL2 EMC3 EML1 EML3 EMP1 EMP2 EMP3 ENAH ENDOV ENO1 ENPP1 ENTPD3 ENTR1 ENTREP2 EPAS1 EPGN EPHA2 EPHA5 EPHA8 EPHB2 EPHX1 EPN2 EPN3 EPS15L1 EPS8 EPS8L2 EREG ERG ERICH5 ERMP1 ERRFI1 ETFA ETFBKMT ETHE1 ETV4 EVA1B EVA1C EVPL EWSR1 EXOC2 EXOC3L4 EXOC6 EXOC6B EXTL3 EYA1 EYA4 EZH1 F10 F3 F7 FABP6 FADS2 FADS3 FAH FAM110A FAM110C FAM131C FAM167A FAM171B FAM174A FAM184A FAM219A FAM228A FAM47E FANK1 FARP1 FASLG FASN FBLIM1 FBLN1 FBN1 FBXL13 FBXL18 FBXL8 FBXO17 FBXO27 FBXO30 FBXO31 FBXO32 FCGR1A FECH FER FER1L6 FERMT2 FGD4 FGF1 FGF18 FGF19 FGFR4 FGGY FHAD1 FHIP2A FHOD1 FIBP FIS1 FLNB FLRT2 FLRT3 FLVCR2 FMN2 FN1 FN3KRP FNDC3B FNDC4 FNDC7 FOLR2 FOSL1 FOSL2 FOXA1 FOXA2 FOXF1 FOXP1 FOXRED2 FPGS FRMD1 FRMD6 FRMPD4 FRY FSD1L FSIP1 FST FSTL3 FSTL4 FTH1 FTL FTSJ3 FUS FYB1 FZD5 G3BP1 GAB2 GABARAPL1 GABBR2 GABRA5 GABRB3 GABRE GAD2 GADD45A GAL GALNT12 GALNT15 GALNT9 GAP43 GAPDH GAREM2 GATD1 GBA2 GC GCKR GCLC GCLM GCN1 GCNT2 GCNT3 GDF6 GDNF GEM GFOD1 GFUS GGA3 GHITM GIN1 GINS3 GIT2 GJA1 GJB2 GJC1 GLA GLDN GLI2 GLI4 GLIS1 GLIS3 GLO1 GLOD4 GLS2 GLYATL3 GMDS GMEB2 GNA15 GNAL GNAT3 GNB3 GNE GNG11 GNG12 GNG5 GNG7 GNPDA1 GOLGA7 GOLGA7B GOLT1A GP5 GPAA1 GPANK1 GPAT3 GPATCH2L GPC1 GPD1L GPI GPR162 GPR176 GPR37L1 GPRC5A GPRIN2 GPS1 GPX2 GPX4 GRAMD1B GRB10 GRB14 GREB1 GREM1 GREM2 GRHL2 GRHL3 GRIK4 GRINA GRM1 GRPEL2 GRTP1 GSDMD GSDME GSG1 GSR GSTA1 GSTA2 GSTA3 GSTA4 GSTA5 GSTM3 GSTO1 GSTP1 GTF2E1 GULP1 GYG1 H2AC11 H2BC11 H4C8 HAO1 HBG1 HBG2 HCFC1 HDIP1 HEATR6 HEBP1 HEBP2 HECW1 HECW2 HEG1 HELZ2 HES1 HGD HGF HGS HHEX HHIPL1 HIC1 HIF1A HIF3A HIGD1C HIP1R HIPK2 HIVEP1 HKDC1 HLA-A HLA-DOB HMBOX1 HMGB1 HMHB1 HMOX1 HMX1 HNF1B HNRNPH2 HNRNPLL HOXC11 HPCAL1 HPD HPSE HRAS HRH2 HRK HS3ST3A1 HSD17B2 HSD17B3 HSD17B6 HSF2BP HSP90AB1 HSPA1L HSPB8 HTATIP2 HTRA1 HUNK HYCC1 IDE IER2 IER3 IFFO2 IFITM10 IFNAR2 IFNGR1 IFNGR2 IFRD1 IFT74 IFT88 IGF1R IGF2BP3 IGFBP1 IGFBP3 IGFBP7 IGLON5 IKBKG IL10RB IL12A IL13RA2 IL15 IL17B IL17REL IL1A IL1R1 IL1R2 IL1RAP IL20RB IL31RA IL36B IL36R IL36RN IL38 IL6 IL6R IL6ST IL7R ING2 ING4 INHBA INO80 INTS8 IP6K3 IQANK1 IQGAP1 IRAG1 IRAK2 IRAK3 IRF1 IRF2 IRF4 IRGQ IRS1 IRS2 ISG20L2 ITFG1 ITGA11 ITGA3 ITGA8 ITGAD ITGAM ITGAV ITGAX ITGB1 ITGB1BP1 ITGB5 ITGB6 ITGBL1 ITLN2 ITPKC ITPR2 ITSN1 JADE2 JAG1 JAKMIP3 JCAD JKAMP JRK KALRN KAT8 KATNAL1 KCMF1 KCNAB2 KCNB1 KCNE3 KCNE4 KCNG4 KCNJ15 KCNK17 KCNK2 KCNK3 KCNK5 KCNMA1 KCNN3 KCNN4 KCTD16 KCTD2 KCTD20 KCTD7 KDM2A KEAP1 KIAA0319 KIAA1671 KIAA1755 KIAA2012 KIF13A KIF18A KIF1B KIF25 KIF3C KIF6 KITLG KLC1 KLF10 KLF11 KLF4 KLF5 KLF6 KLF9 KLHL1 KLHL21 KLHL27 KLHL32 KLK1 KLK10 KLK11 KLK13 KLK5 KLK6 KLK7 KLK8 KLK9 KLRD1 KLRF1 KMT2D KMT2E KPNA7 KRABD1 KRT10 KRT16 KRT17 KRT18 KRT2 KRT24 KRT4 KRT7 KRT73 KRT78 KRT79 KRT8 KRT80 KRT81 KRT86 KRTCAP3 L3HYPDH L3MBTL3 L3MBTL4 LACTB LAG3 LAMA4 LAMB1 LAMB2 LAMB4 LAMC1 LAMP1 LAMTOR2 LANCL2 LAPTM4A LAPTM4B LARP1 LASP1 LBH LBR LCA5L LCN12 LEFTY1 LEFTY2 LGALS3 LGALS8 LGALS9B LGALS9C LGI1 LHFPL2 LHFPL3 LHX1 LHX3 LIF LIFR LIME1 LIMS1 LIMS2 LIN54 LIN7A LIPG LITAF LMBR1 LMNA LMNTD1 LMNTD2 LMOD1 LMOD3 LOXL2 LOXL3 LPAR1 LPIN1 LRAT LRCH2 LRIG3 LRP10 LRP12 LRP1B LRP3 LRP8 LRRC56 LRRC74B LRRC8B LRRFIP1 LRRFIP2 LSM10 LSM11 LSP1 LTBP1 LTBP2 LTBR LUZP1 LY6K LY9 LYZL1 MAB21L3 MACO1 MACROD2 MAF1 MAFG MAGEA4 MAMDC2 MAML3 MAP1A MAP1B MAP1LC3B2 MAP2 MAP2K3 MAP2K6 MAP3K14 MAP7D1 MAPK11 MAPK13 MAPK14 MAPRE2 MAPRE3 MARCHF10 MARCHF7 MAST4 MAT1A MATN2 MATN3 MATN4 MB MB21D2 MBP MCC MCF2L MCFD2 MCHR2 MDC1 MDFIC ME1 MECOM MED20 MED28 MED29 MEIOB MEIS1 MEOX1 MET METTL15 METTL24 METTL27 MFNG MGST1 MGST2 MICAL2 MID2 MIDN MIOX MISP MKLN1 MKRN2OS MLF2 MLH3 MLXIPL MMP14 MMP17 MMP20 MMP23B MMP7 MMRN1 MNAT1 MNMIP1 MOK MORF4L1 MPC2 MPL MPP3 MPPED1 MPZ MR1 MRC2 MRGPRF MRM3 MRO MROH1 MROH6 MRPL33 MRPL51 MRPL58 MRPS21 MRPS7 MSANTD3 MSC MSI2 MSX2 MT2A MTAP MTCL3 MTDH MTFR1 MTMR2 MTMR6 MTSS1 MUC13 MUC20 MUC22 MUC4 MUC5B MUSK MVP MXRA7 MYEF2 MYEOV MYL12A MYL12B MYO1B MYO1E MYOCD MYOF MYRIP N4BP2L2 NABP1 NADK NAIF1 NALCN NAMPT NANOS3 NAP1L4 NAPB NAPRT NBN NBR1 NCAM1 NCK1 NCLN NCOA7 NCS1 NDFIP1 NDNF NDRG1 NDRG4 NDUFA7 NDUFAF4 NDUFAF6 NDUFB4 NDUFS7 NEBL NECAB3 NECTIN3 NEDD4 NEIL2 NEK7 NES NEURL1 NEURL3 NFASC NFE2L2 NFIA NFIL3 NFKB1 NFKBIA NGF NGFR NGLY1 NHSL1 NHSL3 NICOL1 NINJ1 NIPAL3 NKAIN2 NKAIN3 NKD2 NKPD1 NKX2-6 NKX3-1 NLGN1 NLN NNMT NOC4L NOL3 NOP2 NOTCH3 NOVA1 NOVA2 NOXA1 NPAS2 NPC1L1 NPC2 NPHP4 NPR2 NPR3 NQO1 NR1D1 NR2E3 NR2F2 NR3C1 NR4A2 NRBP1 NRBP2 NRDC NRG1 NRIP1 NRN1L NRP1 NRP2 NRXN2 NSFL1C NT5C NT5DC4 NT5E NTM NTMT1 NTN4 NTS NUAK2 NUDT6 NUDT8 NUMBL NUP85 NXPE3 NXPH4 OAS1 OBSCN OGFOD2 OGFOD3 OLFM1 OPN3 OPN4 OR51B5 OR8B3 OR8B4 OSER1 OSGIN1 OSGIN2 OSR1 OTOF OTOP1 OTOP3 OXR1 OXSM P2RX6 P2RY6 P3H2 P3H3 P4HA3 PABPN1L PADI1 PADI3 PADI4 PAEP PAF1 PAK4 PALLD PAMR1 PANX1 PANX2 PAPPA PAPPA2 PAQR6 PAQR8 PARD3B PARD6B PARP4 PARVB PAWR PC PCDH7 PCDH9 PCDHA1 PCDHA10 PCED1B PCGF5 PCNX2 PCP4L1 PCSK1 PCSK2 PCYT1A PDCD1LG2 PDCL PDE1C PDE3A PDE4B PDE4D PDE7A PDE7B PDGFB PDGFRB PDILT PDK2 PDLIM1 PDLIM3 PDP1 PDS5A PDXK PEAR1 PEF1 PEG10 PELI2 PEX11A PFDN4 PFKP PFN2 PGBD1 PGD PGF PGM2L1 PGPEP1L PHACTR1 PHB1 PHF21B PHKB PHLDA2 PHLDA3 PHOSPHO1 PHRF1 PHTF1 PI3 PIDD1 PIEZO2 PIGB PIGW PIK3CB PIM3 PIMREG PIP4P2 PIP5K1C PIR PITPNM1 PITPNM2 PKD1L2 PLA2G10 PLA2G2A PLA2G4C PLA2G5 PLA2G6 PLAA PLB1 PLCB1 PLCB4 PLCE1 PLCXD2 PLD1 PLEC PLEKHA1 PLEKHF2 PLEKHG2 PLEKHG3 PLEKHG6 PLEKHM1 PLEKHM3 PLEKHS1 PLIN3 PLK2 PLOD2 PLOD3 PLPP2 PLSCR4 PLVAP PLXDC1 PLXNA2 PLXNB2 PMPCA PNMA2 PNMT PNPLA2 PNPLA8 PNRC1 POFUT2 POLD4 POLE4 POLR2E POLR2L PON1 POPDC1 POPDC3 POU2AF1 POU6F1 PPARG PPARGC1A PPAT PPIC PPIF PPIP5K2 PPL PPM1D PPP1CA PPP1R11 PPP1R12B PPP1R15A PPP1R1B PPP2R2A PPP2R2C PPP3CA PPP4R4 PRDM1 PRDM6 PRDX1 PREB PRELP PRIMA1 PRKACB PRKAR1A PRKAR2B PRKCA PRKD1 PRKD3 PRMT5 PROC PROCR PRPF6 PRR5 PRR7 PRTFDC1 PRTG PRUNE2 PSAP PSCA PSEN2 PSMA1 PSMA3 PSMA6 PSMB1 PSMB6 PSMC2 PSMC3 PSMD1 PSMD11 PSMD3 PSMD7 PSMD9 PSME1 PTCH1 PTCHD4 PTDSS2 PTGES3 PTGIS PTGS1 PTHLH PTK2 PTK6 PTMS PTPA PTPN1 PTTG1IP PTX3 PUF60 PURB PUSL1 PVALB PVR PXDC1 PXT1 PYGB PYGO1 QPCT QRFPR RAB11A RAB11B RAB11FIP5 RAB13 RAB22A RAB23 RAB27A RAB32 RAB35 RAB38 RAB3C RAB3IL1 RAB5IF RABL3 RAC2 RAD23B RAD51AP2 RAD51B RAD9A RADIL RALB RANBP2 RAPGEF1 RAPGEFL1 RARA RARB RASA3 RASAL2 RASAL3 RASGEF1B RASGRP3 RASL11A RASSF2 RASSF3 RASSF4 RASSF6 RASSF8 RBCK1 RBM23 RBM24 RBM26 RBM27 RBM4 RBM46 RBM4B RBM8A RBMS1 RBMS3 RCAN1 RCN1 RDH16 RDX REEP6 RELA RFFL RFX2 RGS17 RGS3 RGS9 RHBDD3 RHBDL3 RHOBTB1 RHPN2 RIC1 RIIAD1 RIMS2 RIN1 RIPOR3 RIPPLY2 RLF RMDN2 RMI2 RND3 RNF121 RNF144A RNF146 RNF157 RNF182 RNF217 RNF32 RNFT1 RNH1 ROM1 ROPN1B ROR2 RORA RP1 RPL10 RPL37 RPLP0 RPLP2 RPS27L RPS28 RPS6KB2 RPS9 RPUSD3 RRAS2 RRBP1 RREB1 RSAD2 RSPO2 RSPO3 RSU1 RTN4IP1 RUSC2 RXRA RYK S100A2 S1PR1 SACK1A SAE1 SALL1 SAMD10 SAMD13 SAMD7 SAMD8 SAT1 SBNO2 SCAND3 SCARA3 SCG2 SCN8A SCN9A SCNN1A SCO2 SCRIB SCUBE1 SDC4 SDCCAG8 SDHA SDK1 SDR9C7 SEC14L1 SEC14L5 SEC61G SECTM1 SEL1L3 SELENOK SELPLG SEMA3A SEMA3C SEMA6D SEPTIN9 SERAC1 SERINC2 SERPINA1 SERPINA11 SERPINA3 SERPINA5 SERPINA6 SERPINA9 SERPINE1 SERPINE2 SET SETD5 SFXN5 SGCA SGCE SGCZ SGIP1 SGK1 SGK2 SGPP2 SGSH SGSM1 SGTA SGTB SH3BP2 SH3BP4 SH3BP5 SH3GLB2 SH3PXD2A SH3RF3 SHANK2 SHARPIN SHB SHC1 SHC3 SHE SHF SHISA4 SHROOM3 SIGMAR1 SIM1 SIPA1 SIPA1L2 SIRPA SIRPB1 SIRPB2 SIRPD SIRT2 SKIC2 SKP1 SLAMF8 SLC12A1 SLC12A2 SLC12A7 SLC16A3 SLC16A5 SLC16A6 SLC19A2 SLC1A1 SLC1A2 SLC20A1 SLC20A2 SLC22A14 SLC22A15 SLC22A3 SLC22A31 SLC23A2 SLC25A22 SLC25A37 SLC26A1 SLC26A11 SLC26A4 SLC27A4 SLC29A3 SLC29A4 SLC2A1 SLC2A4RG SLC30A1 SLC30A4 SLC30A7 SLC34A3 SLC35B2 SLC35F6 SLC35G1 SLC35G2 SLC36A4 SLC38A11 SLC38A2 SLC38A6 SLC39A3 SLC3A2 SLC40A1 SLC44A1 SLC44A3 SLC45A1 SLC48A1 SLC52A3 SLC5A11 SLC5A9 SLC6A18 SLC6A19 SLC6A2 SLC6A3 SLC6A6 SLC6A7 SLC7A10 SLC7A11 SLC7A14 SLC7A5 SLC7A7 SLC7A9 SLC9A5 SLC9A9 SLCO2B1 SLCO5A1 SLITRK6 SLPI SMAD3 SMAD6 SMAP2 SMARCD2 SMG6 SMG9 SMIM29 SMOC2 SMOX SMPX SNAI2 SNCA SNF8 SNPH SNRK SNUPN SNX10 SNX31 SNX9 SOAT1 SOCS1 SOCS5 SOCS6 SOD1 SORBS2 SORCS2 SOX17 SOX9 SP140 SP6 SPAG9 SPARCL1 SPART SPATA16 SPATA18 SPATA20 SPATA32 SPATS2 SPMIP3 SPMIP6 SPNS3 SPOCK2 SPOUT1 SPP1 SPRY4 SPTA1 SQOR SQSTM1 SRGAP1 SRPX2 SRSF3 SRXN1 SSH1 SSH3 SSPN SSR3 SSR4 ST3GAL1 ST3GAL2 ST3GAL4 ST3GAL6 ST6GALNAC1 ST6GALNAC2 ST6GALNAC4 ST6GALNAC6 ST8SIA2 ST8SIA3 STAC STAC2 STAR STAT3 STAT4 STC1 STK17A STK32B STK32C STK38 STOM STOX2 STPG1 STRAP STT3B STX10 STX1A STXBP5L STYK1 SULT1A1 SULT1A2 SULT1C2 SUMF1 SUMO2 SV2A SVEP1 SVIL SWAP70 SYCE3 SYN1 SYN2 SYNC SYNDIG1 SYNJ2 SYNM SYNPO SYNRG SYPL1 SYT12 SYT17 SZRD1 TAC3 TACC2 TACO1 TADA2B TAF13 TAL1 TALDO1 TANC2 TANK TATDN2 TBC1D14 TBC1D15 TBC1D16 TBC1D20 TBC1D31 TBK1 TBL1X TBL2 TBP TBPL2 TBX22 TBX3 TBXAS1 TCEA1 TCEA2 TCEAL7 TCF7 TCF7L2 TDO2 TDRD10 TEKT5 TENM3 TENT4B TENT5A TENT5D TES TESK1 TESMIN TEX13C TEX19 TFE3 TFEC TFG TFPI TFPI2 TGFA TGFB2 TGFBI TGFBR2 TGFBR3 TGIF1 TGM2 TGM3 TGOLN2 THBS1 THBS2 THEM6 THOP1 THSD4 TIAL1 TICAM1 TIMP1 TIMP3 TIPARP TJP2 TKT TLCD2 TLE1 TLE3 TLE6 TLN1 TLN2 TLR3 TLR6 TM2D2 TM4SF1 TM4SF18 TM4SF4 TMC1 TMC5 TMCC1 TMEM134 TMEM140 TMEM207 TMEM208 TMEM212 TMEM218 TMEM221 TMEM250 TMEM259 TMEM26 TMEM39B TMEM40 TMEM44 TMEM47 TMEM54 TMEM63B TMEM79 TMEM80 TMEM92 TMOD3 TNC TNFAIP6 TNFAIP8 TNFRSF10B TNFRSF10D TNFRSF11A TNFRSF11B TNFRSF18 TNFRSF1A TNFRSF21 TNFSF18 TNFSF4 TNFSF8 TNFSF9 TNIK TNIP3 TNPO1 TNRC18 TNS2 TNS3 TNS4 TOB1 TOLLIP TOX TOX2 TP53INP1 TP63 TPCN2 TPD52 TPD52L1 TPD52L2 TPM1 TPM2 TPMT TPPP TPT1 TRABD TRABD2B TRADD TRAF1 TRAM1 TRAM2 TRAPPC3 TRAPPC6A TRDMT1 TRDN TRHDE TRIB1 TRIB3 TRIM17 TRIM46 TRIM54 TRIM56 TRIM7 TRIO TRMT11 TRMT5 TRPA1 TRPC1 TRPM8 TSC22D2 TSHZ1 TSLIG3A TSPAN13 TSPAN15 TSPAN2 TSPAN4 TTC16 TTC19 TTC29 TTC39A TTC39C TTC6 TTLL11 TTLL7 TTLL8 TUBA4A TUBA4B TUBB2A TUBD1 TUBG2 TUBGCP6 TUSC3 TWIST1 TWIST2 TXN TXNL1 TXNRD1 TXNRD3 UAP1L1 UBALD1 UBAP1 UBC UBE2D3 UBE2Z UBE3D UBL3 UBXN10 UCHL1 UEVLD UGCG UGT1A10 UGT2B7 ULK1 UNC13A UNC5A UNKL UPK3A UQCC1 UQCR10 USH1G USP12 USP32 USP49 USPL1 VAMP1 VAT1 VAX2 VCAN VCP VDAC2 VEGFA VEPH1 VHL VIM VOPP1 VPS37D VSIG1 VSIG10L VSIR VTA1 VTI1A VWA5B1 VWA7 VWF WDR35 WDR45B WDR47 WDR81 WDR93 WFDC2 WFDC3 WFDC9 WIPI1 WLS WNT2B WNT3A WNT5A WNT7B WWTR1 XDH XPR1 XRCC1 XTBD1 YBX3 YES1 YPEL2 ZBTB12 ZBTB18 ZBTB20 ZBTB7B ZC3H12C ZC3H3 ZCCHC24 ZDHHC11 ZDHHC11B ZDHHC12 ZDHHC19 ZEB1 ZEB2 ZER1 ZFAND2A ZFHX3 ZFP36 ZFP41 ZFP69B ZFYVE28 ZMAT4 ZMAT5 ZMYND8 ZNF143 ZNF217 ZNF229 ZNF285 ZNF3 ZNF365 ZNF366 ZNF384 ZNF385D ZNF414 ZNF426 ZNF428 ZNF438 ZNF512B ZNF513 ZNF516 ZNF540 ZNF575 ZNF576 ZNF623 ZNF646 ZNF662 ZNF668 ZNF707 ZNF710 ZNF726 ZNF746 ZNF750 ZSCAN31 ZSWIM6 ZSWIM9

Column: mmc6.xlsx-Sheet1-Geneid
Caption: Multimedia component 6
Genes (1873): A2ML1 AADAC AAK1 AANAT AARS2 ABCA10 ABCA12 ABCA2 ABCA6 ABCA7 ABCA8 ABCA9 ABCB6 ABCD1 ABHD11 ABI1 ABLIM1 ABLIM2 ABTB2 ABTB3 ACD ACER2 ACKR3 ACOT11 ACP2 ACP7 ACRV1 ACSBG2 ACSF2 ACTB ACTG2 ACTL8 ACTR2 ACVR2B ADA2 ADAM19 ADAMTS13 ADAMTSL5 ADAP1 ADARB1 ADAT2 ADCYAP1R1 ADGRE2 ADGRF4 ADGRG1 ADH1B ADH1C ADH4 ADH6 ADHFE1 ADIPOR1 ADIRF ADORA2B ADRB2 ADTRP AEN AFAP1L2 AFDN AGBL5 AGPAT3 AHCY AHDC1 AHNAK AHNAK2 AICDA AIFM3 AIMP2 AIP AJM1 AJUBA AK1 AKAP1 AKR1C4 ALDH1A3 ALDH3A1 ALDH3A2 ALDH3B1 ALDH3B2 ALKAL1 ALKBH4 ALS2CL AMIGO2 ANAPC16 ANAPC4 ANGPT1 ANGPTL1 ANKK1 ANKRA2 ANKRD40 ANKRD49 ANKS3 ANKUB1 ANO10 ANO2 ANXA1 ANXA9 AOC2 AOC3 AP2A1 AP3B2 APAF1 APC2 APCDD1 APCDD1L APLN APOBEC3H APOC1 AQP10 ARAP1 ARFGAP3 ARHGAP21 ARHGAP22 ARHGAP25 ARHGAP30 ARHGAP31 ARHGAP32 ARHGAP45 ARHGEF16 ARHGEF28 ARHGEF37 ARID3A ARID5B ARL14EP ARL2BP ARL4D ARL6 ARMC2 ARSI ARSK ARVCF ASAP1 ASB13 ASB2 ASCC1 ASCL2 ASH1L ASH2L ASPH ASPNAT ASS1 ASTL ASTN2 ATAD3A ATAD3B ATF3 ATG9B ATP12A ATP2B4 ATP2C2 ATP4A ATP5F1D ATP5MC1 ATP6V0A1 ATP8A2 ATPAF2 AXL AZIN2 B3GNT6 B3GNT8 B4GALNT2 B4GALT1 B9D1 BAG3 BANK1 BARX2 BASP1 BATF3 BAX BBOX1 BBS1 BBS12 BCAP31 BCAR1 BCAS1 BCL11B BCL7A BCL9L BCO1 BDKRB1 BDKRB2 BEGAIN BEST1 BGLAP BHLHE40 BICDL2 BIK BIN3 BIRC7 BLACAT1 BLCAP BLK BLMH BLOC1S2 BMP2 BMP4 BMP8A BMPR1B BNC1 BOD1 BOD1L1 BRD10 BRDT BRF2 BRMS1 BRMS1L BSG BTBD6 BTG2 C10orf105 C10orf67 C11orf21 C14orf132 C16orf89 C16orf95 C17orf113 C19orf25 C1orf159 C3orf18 C4BPB C5orf58 C6orf132 CA14 CACFD1 CACHD1 CACNA1I CACNA2D2 CACNG1 CACNG4 CAD CAGE1 CALM1 CALML6 CAMK1G CAMK2A CAMK2G CAMKK1 CAMSAP3 CAPN12 CAPN2 CAPN8 CARD10 CARD14 CARD9 CARNS1 CASKIN2 CASP14 CASQ2 CATSPERG CAV1 CAV2 CAVIN1 CAVIN2 CBARP CBFA2T3 CBLL1 CBX2 CBX4 CBX8 CCAR2 CCDC12 CCDC121 CCDC125 CCDC146 CCDC34 CCDC40 CCDC57 CCDC62 CCDC78 CCDC92B CCL2 CCM2L CCN5 CCNB2 CCND1 CCNG1 CCNQ CCP110 CCR7 CCS CD109 CD200 CD209 CD244 CD27 CD28 CD320 CD34 CD44 CD47 CD48 CD53 CD82 CD84 CD9 CDC14B CDC34 CDC42 CDC42BPG CDC42EP3 CDC42EP4 CDC42SE1 CDC6 CDCA7 CDH1 CDH13 CDH15 CDH2 CDH3 CDIN1 CDK2AP2 CDK5RAP1 CDK5RAP3 CDKL1 CDKN1A CDKN1B CDKN2A CDKN2B CDX1 CECR2 CELA2A CELSR2 CENPP CEP104 CEP120 CEP290 CES2 CFAP144 CFAP276 CFAP300 CFAP57 CFAP74 CFAP77 CFD CFL1 CFLAR CGB7 CHCHD5 CHD9 CHI3L2 CHIC2 CHODL CHRNA4 CHRNB2 CHST8 CIAO2B CIC CIMAP2 CIMIP2A CIPC CIRBP CISH CKAP2 CKAP2L CLCF1 CLCN3 CLDN1 CLDN10 CLDN11 CLDN16 CLDN19 CLEC19A CLEC6A CLP1 CLPSL1 CLPSL2 CLYBL CMBL CNIH2 CNN2 CNR1 CNTN1 COBLL1 COG5 COL16A1 COL17A1 COL1A1 COL1A2 COL21A1 COL23A1 COL4A5 COL4A6 COQ8B COQ9 CORO1B CORO1C CORO2B COX20 CPEB2 CPNE7 CPNE8 CPSF4L CPT1A CRABP2 CREB5 CRHR2 CRIPT CRISPLD2 CRMP1 CROT CRYBB1 CRYBB3 CSF1 CSF1R CSF2RB CSRP1 CSRP3 CST6 CSTA CSTB CTNNBIP1 CTSC CTSD CTSV CTXN3 CUEDC1 CUL9 CUTA CWH43 CXCL14 CXCL6 CXCR5 CXXC4 CYB561D2 CYB5B CYB5R3 CYBC1 CYC1 CYP24A1 CYP2A13 CYP2A6 CYP4F12 CYP4F2 CYP4F8 CYSRT1 CYYR1 DACT2 DAD1 DCAF17 DCP1B DCST1 DCST2 DCUN1D3 DDB2 DDR1 DDX4 DDX56 DDX59 DEDD2 DEF6 DEGS2 DENND2C DENND4A DFFB DGCR6L DGKH DGKZ DHRS2 DHRS3 DHX8 DIRAS1 DIRAS3 DKK1 DKK3 DLD DLEU7 DLG1 DLGAP1 DLK1 DLL1 DLST DLX3 DLX4 DNAH1 DNAH17 DNAI1 DNLZ DNMBP DOK1 DOK4 DOK7 DOLPP1 DPEP1 DPEP3 DPF1 DPH1 DPM2 DPP3 DPP9 DPYD DRAM1 DRC8 DSP DST DUS1L DUS3L DUSP3 DUSP4 DUSP5 DUSP7 DYNC2H1 DYNLL2 DYRK2 DYTN DZIP1 E2F1 E2F4 E2F7 EBAG9 EDAR EDARADD EDF1 EDIL3 EEA1 EEF1D EEIG1 EFEMP1 EFHC2 EGFR EGR3 EHD4 EHF EIF2AK1 EIF2B2 EIF2S2 EIF3M EIF5 EIF6 ELAPOR1 ELF3 ELF4 ELF5 ELK3 ELL2 ELMO3 ELN ELOVL6 EMID1 EMP2 EN2 ENAH ENDOG ENDOU ENKUR ENTPD2 ENTPD3 ENTPD8 ENTR1 EOGT EPAS1 EPB41L1 EPHA2 EPHA3 EPHA4 EPHB2 EPHB3 EPHB4 EPHX1 EPS8 EPSTI1 ERAP1 ERBB2 ERF ERG ERRFI1 ERVMER34-1 ESRP2 ETNK1 ETNK2 ETV4 ETV6 EVC2 EVPL EVPLL EXD3 EXOC3L4 EXPH5 EXT1 EYA2 F11 F11R FA2H FABP1 FADS2 FADS3 FADS6 FAM131B FAM131C FAM13C FAM151A FAM178B FAM186A FAM220A FAM234A FAM241B FAM78A FAS FASLG FASN FASTK FASTKD4 FAT2 FAU FBLIM1 FBLN1 FBXL16 FBXL18 FBXL8 FBXO17 FBXO27 FBXO31 FBXW12 FBXW5 FBXW7 FCHO2 FCN1 FDXR FEN1 FER1L6 FERMT1 FEZ1 FGD2 FGF1 FGF2 FGFR3 FHL2 FHOD1 FIZ1 FLNA FLOT2 FMNL2 FN3KRP FNDC1 FNDC3B FOSL1 FOXF2 FOXI1 FOXI3 FOXK1 FOXK2 FOXN2 FOXO1 FOXO6 FOXP1 FRMD1 FRMD4B FRMD6 FRMD8 FSD2 FST FTH1 FUS FUT1 FUT3 FUT6 FZD4 FZD5 FZD6 GAA GAB4 GABRD GABRR3 GADD45A GADD45B GALNT11 GALNT18 GALNT2 GALNTL5 GAMT GAP43 GATC GBE1 GBX2 GCNT2 GCNT3 GDA GFUS GJB5 GJB6 GLI4 GLIPR1 GLOD4 GLRB GLS2 GLT8D2 GMDS GNAI1 GNAT3 GNG2 GOLIM4 GOLT1A GPAA1 GPATCH3 GPC1 GPC4 GPD1L GPHN GPKOW GPR139 GPR3 GPR37L1 GPR78 GPR87 GPS1 GPX1 GPX2 GPX4 GPX8 GRB10 GRB14 GRB7 GREB1 GRHL1 GRHL2 GRHL3 GRIN1 GRINA GRPEL2 GSE1 GSG1L GSK3A GSN GTF2IRD1 GUCA1B GUCY2D GXYLT2 GZMM H2BC12 HAAO HABP2 HAGHL HAS3 HAUS5 HAUS7 HCFC1 HCFC1R1 HCFC2 HCK HCRTR1 HDGF HDHD5 HECA HEMK1 HERPUD1 HES1 HES4 HGF HGFAC HGH1 HIP1R HK1 HLA-E HM13 HMCN2 HNRNPF HOMER2 HOMER3 HOXB13 HOXB6 HOXB9 HOXD11 HOXD3 HRAS HRCT1 HRH1 HRK HS3ST2 HS6ST1 HSD11B1 HSD17B3 HSF2BP HSPA4L HSPB1 HSPD1 HSPG2 HTR3A HTRA1 HTRA4 IBA57 ID4 IDH2 IDH3G IER3 IFI16 IFITM1 IFITM10 IFITM2 IFNLR1 IGF1R IGF2 IGF2BP2 IGFBP2 IGFBP4 IGFBP7 IGFBPL1 IGFL2 IKBIP IL12A IL19 IL1A IL1B IL1RAP IL20 IL20RB IL22RA1 IL24 IL37 IL38 ILRUN ING4 INPP5E INPP5J INPP5K IP6K3 IQANK1 IRF2 IRF2BP1 IRS1 IRX5 ISCU ISG20L2 ITGA2 ITGA3 ITGB1 ITGB4 ITGB6 ITGB8 ITIH1 ITIH3 ITPKC JADE2 JAG1 JAG2 JARID2 JCAD JMJD8 JPH3 JPH4 JRK KALRN KANK1 KAT8 KAZN KCNC4 KCNG1 KCNH2 KCNH4 KCNJ12 KCNJ15 KCNJ2 KCNK6 KCNQ1 KCNT1 KCTD19 KCTD4 KDM6B KIAA1217 KIAA1671 KIF25 KIF26B KISS1 KL KLC2 KLF4 KLF5 KLF9 KLHDC8A KLHL21 KMT2E KRABD5 KREMEN1 KRT13 KRT16 KRT17 KRT18 KRT19 KRT2 KRT24 KRT32 KRT33B KRT34 KRT4 KRT5 KRT6B KRT72 KRT73 KRT75 KRT78 KRT79 KRT8 KRTCAP3 KRTDAP KYNU L1CAM LAMA5 LAMB1 LAMB3 LAMB4 LAMP1 LAMTOR2 LAMTOR4 LANCL2 LAPTM5 LBH LCA5 LCA5L LCE1E LCN12 LDB1 LDHD LGALS7B LGR6 LGSN LHFPL5 LHFPL6 LHX3 LIF LIMA1 LIN7A LINGO1 LITAF LMF1 LMO1 LMOD3 LNPEP LNPK LOX LOXL3 LPCAT2 LPO LPXN LRCH1 LRIG3 LRP1 LRP3 LRPAP1 LRRC36 LRRC46 LRRC75B LRRC8E LRRK2 LSM1 LTBP2 LTBR LUZP1 LY6E LY9 LYPLA2 LYSMD4 LYST MAD2L1BP MAF1 MAK MAMDC2 MAMDC4 MAML3 MAP1LC3B2 MAP3K6 MAP6D1 MAPK15 MAPKAPK3 MAPKBP1 MARCKS MARCO MARF1 MARK4 MARVELD2 MASP1 MAST4 MATN3 MB21D2 MBD3 MBD6 MCC MCRIP2 MDFI MDM2 ME3 MED16 MED27 MED4 MEF2D MEGF6 MEGF8 MEIS3 MEOX1 MERTK MESP1 MEST MET METRN METTL25B METTL27 METTL8 MFAP5 MFGE8 MFNG MGAT1 MGAT5B MIB2 MICAL2 MICAL3 MIDN MIEF2 MISP MLKL MLLT11 MLXIPL MMP14 MMP2 MMP20 MMP7 MMRN1 MN1 MOB3A MOK MON2 MORC3 MORN1 MPND MPO MPP3 MPZL2 MRE11 MRGPRF MRM3 MROH1 MRPL10 MRPL11 MRPL14 MRPL20 MRPL24 MRPL33 MRPL49 MRPS17 MRPS18A MRPS23 MS4A10 MSI2 MSLN MTAP MTCL2 MUC17 MUC2 MUC20 MUC22 MUC3A MUC5AC MUC5B MUC6 MUS81 MYBPHL MYCT1 MYEOV MYH9 MYL10 MYL12A MYLK2 MYLK3 MYLK4 MYNN MYO1B MYO1G MYOF MYOM3 MYORG MYPN NAA10 NADK NAPRT NAT16 NAXE NBEAL2 NBPF3 NCALD NCMAP NCOA3 NCOR1 NCS1 NDST2 NDUFA5 NDUFA7 NDUFAF6 NDUFAF8 NDUFB2 NDUFS7 NDUFV1 NEBL NECAB3 NECTIN1 NECTIN3 NEDD4 NEK10 NEMP2 NEURL1B NFE2 NFE2L1 NFIA NFIX NFRKB NGF NGFR NHLH2 NHSL3 NIPAL4 NIPSNAP2 NISCH NKAIN4 NLRP6 NMD3 NMNAT3 NOC3L NOL3 NOTCH3 NOVA2 NOX5 NOXA1 NOXO1 NPC1L1 NPDC1 NPEPL1 NPNT NPTXR NR1H3 NR2E3 NRBP1 NRBP2 NRCAM NRG1 NRG2 NRM NRP1 NRTN NSFL1C NSMF NT5DC4 NT5E NTF4 NTMT1 NTNG2 NTRK2 NUAK1 NUAK2 NUCKS1 NUDT16L1 NUDT6 NUDT8 NUMB NUP210 NUPR1 NXN NXPH4 OASL OAZ1 OCLN OGFOD3 OGN OPN5 OPRD1 ORAI3 OSBP2 OSR1 OTOP2 OTOP3 OTUB1 OTULIN OVOL1 P3H1 P3H2 PADI1 PADI2 PADI3 PADI4 PADI6 PAEP PAFAH1B3 PALMD PAMR1 PANK1 PAPSS2 PAQR6 PARD6B PARP10 PARVB PARVG PAX2 PAX7 PAX8 PBX1 PC PCARE PCDH1 PCED1B PCK1 PCNA PCNP PCSK4 PCYT1B PDCD4 PDCL3 PDE1A PDE7A PDGFB PDGFC PDGFRA PDGFRB PDIA6 PDK2 PDLIM1 PDPN PDRG1 PDXK PEF1 PELI3 PERP PEX11A PEX11G PEX3 PEX39 PFDN4 PFKFB2 PGAP1 PGLYRP2 PGLYRP4 PGPEP1L PHAF1 PHEX PHIP PHLDA1 PHLDA3 PHLDB1 PHOSPHO1 PHPT1 PICALM PIDD1 PIGV PIK3C2B PIK3IP1 PIM1 PIP PIPOX PITPNM1 PITPNM2 PKD2L1 PKP1 PKP2 PLAC8 PLAT PLD1 PLD5 PLEC PLEKHA1 PLEKHA2 PLEKHA6 PLEKHB1 PLEKHG3 PLEKHG5 PLEKHG6 PLEKHM2 PLIN1 PLK2 PLK3 PLP2 PLPP5 PLPP7 PLS3 PLXDC2 PLXNA2 PLXNB1 PLXNB2 PLXNB3 PMAIP1 PMPCA PMVK PNMT PNPO PNRC1 POLD4 POLE4 POLR2C POLR2E POLR2J POLRMT POM121C POMGNT1 POPDC3 POU2AF1 PPIA PPIB PPL PPP1CA PPP1R13B PPP1R14C PPP1R1B PPP1R9B PPP2R3A PPP2R5A PPP3CA PPP4R3A PPP4R4 PRAF2 PRDM1 PRDM11 PRDM15 PRDM16 PRDM5 PREB PREX1 PRIMA1 PRKAB1 PRKCH PRKCZ PRKD3 PRM3 PROCR PROKR2 PROM2 PRR19 PRR36 PRSS21 PRSS23 PRTFDC1 PRTG PSCA PSD2 PSD3 PSMD5 PSMD7 PSORS1C1 PSPH PTBP1 PTCHD4 PTGES PTMA PTPA PTPN1 PTPN14 PTPRU PTRH1 PUF60 PXN PXYLP1 PYCR3 PYGO1 QPCT QSOX2 R3HDM4 RAB14 RAB1A RAB1B RAB25 RAB26 RAB33A RAB38 RAB3IL1 RAB40B RAB40C RABIF RABL6 RAC2 RAD51C RAD9A RAMP3 RAP2B RAPGEF1 RARB RASL11B RB1 RBFOX2 RBFOX3 RBM4 RBM47 RBMS1 RBP2 RBPJ RCAN1 RCAN3 RCE1 RCVRN RDH16 REEP6 RELL1 REN REPIN1 REV3L REXO4 RFLNB RFNG RFX2 RFX3 RFX7 RFX8 RGP1 RGPD1 RGS12 RGS9 RHOD RHOU RIC1 RILP RILPL1 RIN1 RIN2 RIOK1 RIOK3 RIPK4 RIPOR3 RMDN2 RMI2 RNASE7 RNASEH2B RND3 RNF126 RNF135 RNF144B RNF152 RNF157 RNF17 RNF187 RNF19B RNF217 RNF43 RP1L1 RPL26L1 RPL3L RPS15 RPS27L RPS6KB2 RPUSD1 RRM2 RSPH3 RSPH9 RTN4RL1 RUNX2 RXRA S100A14 S100A16 S100A2 S100A7 S100A7A S100A8 SAC3D1 SACK1B SALL3 SAP30BP SAPCD2 SARM1 SART3 SASH1 SAXO5 SBNO2 SCN4B SCNN1B SCNN1G SCRIB SCRN2 SCX SDC1 SDR9C7 SEC11C SEC14L5 SEC16A SECTM1 SELPLG SEMA3C SEMA4B SEMA6D SEPTIN9 SERINC2 SERPINA10 SERPINA11 SERPINA6 SERPINA9 SERPINB5 SERPINE1 SERPINH1 SERTAD2 SESN1 SESN2 SESN3 SEZ6 SF3A2 SFN SGCA SGCE SGMS1 SGPP1 SGSM1 SH2B2 SH3BGRL2 SH3BP4 SH3GLB2 SH3RF2 SHANK2 SHARPIN SHB SHROOM2 SIRPA SIRPB1 SIRPB2 SIRPD SIVA1 SKAP1 SKIC3 SLAMF1 SLAMF6 SLAMF7 SLC12A8 SLC12A9 SLC14A1 SLC18A2 SLC1A2 SLC1A5 SLC1A6 SLC20A1 SLC20A2 SLC22A15 SLC22A23 SLC22A31 SLC23A1 SLC25A20 SLC25A28 SLC25A34 SLC25A45 SLC26A3 SLC26A4 SLC29A3 SLC2A4 SLC2A9 SLC34A3 SLC35B2 SLC35G2 SLC37A2 SLC38A11 SLC38A6 SLC39A3 SLC40A1 SLC45A1 SLC46A1 SLC4A7 SLC5A4 SLC6A17 SLC7A11 SLC7A14 SLC7A5 SLC7A7 SLCO3A1 SLITRK6 SLX9 SMAD3 SMARCD3 SMC5 SMG5 SMIM15 SMIM5 SMNDC1 SMOX SMPD3 SMPDL3B SMYD1 SNAI2 SNCA SNCG SNN SNPH SNTA1 SNX11 SNX33 SNX7 SNX9 SOCS1 SOCS2 SOCS3 SOCS5 SOD3 SORBS2 SORCS3 SOX13 SOX30 SOX5 SOX7 SP110 SP2 SPAG1 SPAG8 SPATA12 SPATA18 SPATA20 SPATA33 SPINK4 SPINT2 SPMIP9 SPOCD1 SPOCK2 SPOUT1 SPRED3 SPRY1 SPTBN5 SPTSSB SRA1 SRC SRD5A1 SRGAP1 SSH1 SSH3 SSR4 SSTR2 SSTR5 SSUH2 ST6GALNAC2 STAB1 STARD13 STAT4 STC2 STEAP3 STK11 STK17A STK33 STOM STOX2 STPG1 STUB1 SULF2 SUSD2 SUV39H1 SVIL SYCP1 SYN3 SYNE1 SYNGR1 SYNM SYPL1 SYT12 SYT13 SYT16 SYT17 SYT7 SYT8 SYTL1 TAC1 TAC3 TACC2 TACR3 TAF13 TAGLN2 TAMALIN TBATA TBC1D19 TBC1D9 TBPL2 TBX4 TCEA1 TCF24 TCF7 TDRD1 TDRD9 TEAD3 TECTA TEKT5 TEPSIN TES TEX14 TEX19 TFAM TFAP2A TFAP2C TFDP2 TFRC TGFA TGFB1 TGFBR2 TGIF1 TGM5 TGM6 TGS1 TH THSD4 TICAM1 TIMM22 TIMP3 TINAGL1 TJP2 TKT TLE3 TM4SF1 TM4SF18 TMA16 TMC1 TMED4 TMEM114 TMEM119 TMEM134 TMEM145 TMEM14C TMEM150C TMEM151A TMEM165 TMEM183A TMEM185B TMEM207 TMEM208 TMEM212 TMEM221 TMEM235 TMEM250 TMEM259 TMEM33 TMEM40 TMEM52 TMEM54 TMEM63B TMEM68 TMEM79 TMEM82 TMEM8B TMEM92 TMIE TMOD3 TNFAIP3 TNFAIP8 TNFRSF12A TNFRSF25 TNFSF10 TNFSF18 TNFSF4 TNIK TNIP3 TNK2 TNNI2 TNNT3 TNRC18 TOB1 TOP1MT TOP2A TP53I3 TP73 TPGS1 TPO TPRN TPST2 TRADD TRAM1 TRAPPC3 TREH TREX2 TRIAP1 TRIM17 TRIM29 TRIM32 TRIM55 TRIM62 TRIM7 TRIM8 TRIML2 TRIO TRPM5 TRPM7 TRPM8 TRPV5 TRPV6 TSKU TSPAN15 TSPAN2 TSPAN9 TSPEAR TSPOAP1 TTC12 TTC16 TTC28 TTLL6 TUBAL3 TUBB4B TUBG2 TWF2 TXLNA TXNRD1 UBALD1 UBALD2 UBASH3B UBC UBE2O UGT1A6 UNC13A UNC13D UNC5B UNC79 UNCX UNK UQCC1 UQCC5 UQCR11 USH1G USP28 USP31 USP4 UTP15 VANGL2 VASN VAV2 VAV3 VGF VGLL4 VPS33B VPS37D VPS53 VSIR VSNL1 VTCN1 VWF WASL WDFY2 WDR18 WDR47 WDR5 WDR64 WDR81 WDR87 WDR93 WDR97 WHRN WNK2 WNT3A WNT4 WNT7A WNT7B WNT9A WRNIP1 WSCD1 WSCD2 WWTR1 XCL1 XDH XKR3 XKR6 XPNPEP1 YAP1 YIF1A ZBP1 ZBTB16 ZBTB8B ZC3H3 ZCCHC3 ZDHHC8 ZDHHC9 ZFAND5 ZFP41 ZFP42 ZIC2 ZIC5 ZMIZ2 ZNF2 ZNF205 ZNF213 ZNF217 ZNF25 ZNF385C ZNF436 ZNF462 ZNF485 ZNF488 ZNF513 ZNF524 ZNF526 ZNF574 ZNF589 ZNF623 ZNF648 ZNF697 ZNF707 ZNF710 ZNF750 ZNF774 ZSCAN10 ZXDC
